Paper: PMC7838663
Source: Rummagene, which extracts columns of genes from supplementary tables. Genes are given as human symbols even where the study used another organism, and not in the table's order.

Column: OR-24-463.nxml--Gene
Caption: (Applied Biosystems, Shanghai, China) was used to design PKM2 primer pairs of human genes (**Table 1**)  Primers Used in qRT-PCR AnalysisPKM2Caspase 7MMP2HIF1αBadVEGFMMP9E-cadherinGAPDH
Genes (5): GAPDH, MMP2, MMP9, PKM, VEGFA
